Paper: PMC10943027
Gene lists read by software from the paper's tables and supplementary files (Rummagene). Names were converted to human gene symbols, whatever the organism studied; row order is not kept.

Column: 41598_2024_56880_MOESM1_ESM.docx-2-Gene_name
Genes (16): CCNB1 IFNG EGFR MMP9 AR CXCL10 PTGS2 PLAU CXCL2 SPP1 MMP3 EGF CCL2 MMP2 MMP1 CASP8
